Gene lists read by software from the paper's tables and supplementary files (Rummagene). Names were converted to human gene symbols, whatever the organism studied; row order is not kept.

Genes (14): ABCB1, ABCC1, ABCC2, ABCC3, ABCG2, CA9, ERCC1, GAPDH, KLF4, MCL1, NANOG, XRCC1, XRCC2, ZEB1
Column: jcav14p1407.nxml--Gene
Caption: normalizing to GAPDH. The primer sequences used in this study were listed in Table **1**  Primers used in the RT-PCR assayNANOGKLF4ERCC1ABCB1ABCC1ABCC2ABCC3ABCG2XRCC1XRCC2CA9Mcl-1BRCA-1E-cadherinVimentinN-cadheirnFibronectinSlugSnailTwistZEB1β-cateninGAPDH

Paper: PMC10240663
